Paper: PMC9484880
Source: Rummagene, which extracts columns of genes from supplementary tables. Genes are given as human symbols even where the study used another organism, and not in the table's order.

Column: ECAM2022-3607053.nxml--Gene_symbol
Caption: less than −5.00 kcal/mol implies strong binding activity [27]. As can be seen from **Table 2**  The result of molecular dockingDRD2DRD4CHRNA3CYP1A1TNFIL6KCNJ3
Genes (16): KCNH2, NTRK2, CYP2E1, CHRNA3, GGH, TNF, IL6, DRD4, KCND3, CYP1A1, CHRM5, NLGN3, TPH1, SLC6A2, DRD2, KCNJ3

Column: ECAM2022-3607053.nxml--Target
Caption: less than −5.00 kcal/mol implies strong binding activity [27]. As can be seen from **Table 2**  The result of molecular dockingDRD2DRD4CHRNA3CYP1A1TNFIL6KCNJ3
Genes (7): DRD2, IL6, CYP1A1, DRD4, TNF, CHRNA3, KCNJ3
